Paper: PMC11440787
Source: Rummagene, which extracts columns of genes from supplementary tables. Genes are given as human symbols even where the study used another organism, and not in the table's order.

Column: sj-docx-1-ijs-10.1177_10668969241228290.docx-0-IHC
Genes (13): SOX2, ARID1B, FLI1, ARID1A, SMARCB1, CD34, SDC1, PAX5, SALL4, KRT20, SMARCA2, KRT7, KRT18
